Paper: PMC12001677
Gene lists read by software from the paper's tables and supplementary files (Rummagene). Names were converted to human gene symbols, whatever the organism studied; row order is not kept.

Column: 12916_2025_4044_MOESM1_ESM.docx-0-Gene_name
Genes (18): CDH1, BRCA1, CDK12, BTK, BRCA2, ATM, CCND1, ARID1A, ARAF, BCL2L11, AKT1, ALK, APC, ABL1, CDK4, CD274, AR, BRAF

Column: 12916_2025_4044_MOESM1_ESM.docx-0-Gene_name_1
Genes (18): CDKN2A, GNAQ, EZH2, GNAS, ERBB2, FGFR3, CTNNB1, CDK6, FLT3, EGFR, ERBB3, EPCAM, FGFR2, GNA11, FGFR1, HRAS, DDR2, ESR1

Column: 12916_2025_4044_MOESM1_ESM.docx-0-Gene_name_2
Genes (18): KRAS, MYC, MLH1, MPL, MET, MTOR, JAK2, IDH1, MDM2, MAP2K1, MSH2, KIT, IDH2, MAPK1, MSH6, JAK3, JAK1, MAP2K2

Column: 12916_2025_4044_MOESM1_ESM.docx-0-Gene_name_3
Genes (18): PDGFRA, PTEN, NFE2L2, NF1, NF2, PIK3CA, NTRK3, PMS2, PTCH1, PDCD1LG2, NRAS, PTPN11, PDGFRB, RET, MYCN, RAF1, NTRK1, RB1

Column: 12916_2025_4044_MOESM1_ESM.docx-0-Gene_name_4
Genes (14): TSC2, FLT1, ROS1, KDR, SMO, SMARCB1, TERT, STK11, VEGFA, FLT4, RHOA, TSC1, TP53, VHL
